Paper: PMC12234662
Source: Rummagene, which extracts columns of genes from supplementary tables. Genes are given as human symbols even where the study used another organism, and not in the table's order.

Column: 41467_2025_60900_MOESM13_ESM.xlsx-Fig5-Unnamed_2
Genes (52): ANXA5, CST3, IL3RA, CSF3R, CD82, DUSP6, CPXM1, CD200, CFP, CFD, ARRB2, CTSD, CD47, ANXA2, CD34, CDA, IL2RA, CTSB, AP1S2, IL1RAP, CTSS, ADA2, CD33, CEBPD, CD68, CD93, CDK6, CD9, CD300E, FCER1G, BEX3, APLP2, CD14, AGTRAP, FCGR2A, EMP3, CD44, CD96, ARPC5, CD38, CD99, EVI2B, CSTA, CLEC7A, COTL1, CLEC12A, CD48, SOCS2, KIT, CYBB, SMIM24, CD69
